Gene lists read by software from the paper's tables and supplementary files (Rummagene). Names were converted to human gene symbols, whatever the organism studied; row order is not kept.

Genes (15): ATXN3, BATF3, BRF1, CAND2, FRS2, GALNT6, GALR1, PKMYT1, POU4F2, SCOC, SELP, SPG21, SUCLA2, VIL1, ZBTB16
Column: 12859_2017_1969_MOESM2_ESM.xls-Sheet1-Unnamed_109
Caption: Table 3. The precision, recall and F-measure of CPL algorithm based on RGFSN are 0.3**2**  PredictedComplex.xls is the prediction results of CPL algorithm based on RGFSN. (XLS 622 kb)

Genes (15): ATP4B, CCL25, CETP, FCGR2B, G3BP1, INPP4A, ISL1, MTUS1, NCKIPSD, ROBO1, SHC2, SRPK3, TSPAN7, UBE4B, ZC4H2
Column: 12859_2017_1969_MOESM2_ESM.xls-Sheet1-Unnamed_110
Caption: Table 3. The precision, recall and F-measure of CPL algorithm based on RGFSN are 0.3**2**  PredictedComplex.xls is the prediction results of CPL algorithm based on RGFSN. (XLS 622 kb)

Genes (15): ARHGEF2, DNAJC1, HHIP, ITPKB, KHDRBS1, KPNA4, MYOM2, NOS2, PRKCH, SIRT7, SOD3, SP2, TIA1, ZC3H7B, ZNF558
Column: 12859_2017_1969_MOESM2_ESM.xls-Sheet1-Unnamed_111
Caption: Table 3. The precision, recall and F-measure of CPL algorithm based on RGFSN are 0.3**2**  PredictedComplex.xls is the prediction results of CPL algorithm based on RGFSN. (XLS 622 kb)

Genes (15): ACSS2, ANKZF1, BANK1, CCL21, LTBR, MPG, MRPL4, NRGN, NUFIP1, PABPN1, PDE10A, RAB4A, SLC22A5, XCR1, ZFP2
Column: 12859_2017_1969_MOESM2_ESM.xls-Sheet1-Unnamed_112
Caption: Table 3. The precision, recall and F-measure of CPL algorithm based on RGFSN are 0.3**2**  PredictedComplex.xls is the prediction results of CPL algorithm based on RGFSN. (XLS 622 kb)

Genes (14): CEP63, CHFR, CNOT7, COL23A1, COX17, FASN, HMGCL, IFIT2, NR2F2, PKIG, RAD52, RXFP1, RXFP2, TSHB
Column: 12859_2017_1969_MOESM2_ESM.xls-Sheet1-Unnamed_113
Caption: Table 3. The precision, recall and F-measure of CPL algorithm based on RGFSN are 0.3**2**  PredictedComplex.xls is the prediction results of CPL algorithm based on RGFSN. (XLS 622 kb)

Genes (14): BEND7, FGF3, GSTM1, HERC2, INPPL1, NUP133, PIGQ, PPP1R14A, RACGAP1, REXO1, RPS6KA1, SERP2, SFN, SIT1
Column: 12859_2017_1969_MOESM2_ESM.xls-Sheet1-Unnamed_114
Caption: Table 3. The precision, recall and F-measure of CPL algorithm based on RGFSN are 0.3**2**  PredictedComplex.xls is the prediction results of CPL algorithm based on RGFSN. (XLS 622 kb)

Genes (13): ACTN4, CSF2RA, DMRTB1, EGFL6, MPO, MRPL20, SMS, SPEN, TACC1, TUBB3, WIPF2, WNT1, ZNF287
Column: 12859_2017_1969_MOESM2_ESM.xls-Sheet1-Unnamed_115
Caption: Table 3. The precision, recall and F-measure of CPL algorithm based on RGFSN are 0.3**2**  PredictedComplex.xls is the prediction results of CPL algorithm based on RGFSN. (XLS 622 kb)

Genes (14): DEDD2, H2AC14, KCNE1, KDM1A, MAPK1IP1L, MIB1, MS4A3, NIP7, NOC2L, NOL12, TENT5D, TERT, TP53RK, ZC3H7B
Column: 12859_2017_1969_MOESM2_ESM.xls-Sheet1-Unnamed_116
Caption: Table 3. The precision, recall and F-measure of CPL algorithm based on RGFSN are 0.3**2**  PredictedComplex.xls is the prediction results of CPL algorithm based on RGFSN. (XLS 622 kb)

Genes (14): CD163, CLIC1, CRYGC, CUL4B, CYLD, EDF1, FANCB, GATAD2B, GLRX3, PHKG2, PILRB, SNRPN, SRFBP1, VIL1
Column: 12859_2017_1969_MOESM2_ESM.xls-Sheet1-Unnamed_117
Caption: Table 3. The precision, recall and F-measure of CPL algorithm based on RGFSN are 0.3**2**  PredictedComplex.xls is the prediction results of CPL algorithm based on RGFSN. (XLS 622 kb)

Genes (14): EIF4EBP1, GPM6A, GSK3A, GTF2H1, HERC6, IP6K2, METTL2B, NADSYN1, PSMD9, SECISBP2, TFAP2A, THAP1, THAP8, TSSK3
Column: 12859_2017_1969_MOESM2_ESM.xls-Sheet1-Unnamed_118
Caption: Table 3. The precision, recall and F-measure of CPL algorithm based on RGFSN are 0.3**2**  PredictedComplex.xls is the prediction results of CPL algorithm based on RGFSN. (XLS 622 kb)

Genes (13): ARAF, CTNNBIP1, DYNC1I1, IFT80, MAP3K3, POLR2G, RLN1, SIX6, SLIT2, TEKT4, TESK2, TLE3, ZNF142
Column: 12859_2017_1969_MOESM2_ESM.xls-Sheet1-Unnamed_119
Caption: Table 3. The precision, recall and F-measure of CPL algorithm based on RGFSN are 0.3**2**  PredictedComplex.xls is the prediction results of CPL algorithm based on RGFSN. (XLS 622 kb)

Genes (13): AFDN, APTX, FAM76B, GTF2H1, HEYL, LY6H, MFN2, MIER1, NDUFB8, NEURL4, RXFP1, SRPK3, TRAT1
Column: 12859_2017_1969_MOESM2_ESM.xls-Sheet1-Unnamed_120
Caption: Table 3. The precision, recall and F-measure of CPL algorithm based on RGFSN are 0.3**2**  PredictedComplex.xls is the prediction results of CPL algorithm based on RGFSN. (XLS 622 kb)

Genes (13): ANXA13, ARHGEF18, ASCL2, EXOC1, FLOT2, IL6R, KCNA10, PANK4, POLR1C, PPP3CB, ROBO4, RTKN, TFAP2C
Column: 12859_2017_1969_MOESM2_ESM.xls-Sheet1-Unnamed_121
Caption: Table 3. The precision, recall and F-measure of CPL algorithm based on RGFSN are 0.3**2**  PredictedComplex.xls is the prediction results of CPL algorithm based on RGFSN. (XLS 622 kb)

Genes (13): CD84, DAZL, DGKQ, FLOT1, FRS3, HSPB2, POLR2B, PRG2, SERPINB9, SLIT2, SMARCA4, TJP2, TLE2
Column: 12859_2017_1969_MOESM2_ESM.xls-Sheet1-Unnamed_122
Caption: Table 3. The precision, recall and F-measure of CPL algorithm based on RGFSN are 0.3**2**  PredictedComplex.xls is the prediction results of CPL algorithm based on RGFSN. (XLS 622 kb)

Genes (13): CCL25, CDC5L, DDX21, FGD1, GMEB1, HAGH, MYCN, NFIA, PAFAH1B1, PEBP4, RNF139, RRM2, SPSB1
Column: 12859_2017_1969_MOESM2_ESM.xls-Sheet1-Unnamed_123
Caption: Table 3. The precision, recall and F-measure of CPL algorithm based on RGFSN are 0.3**2**  PredictedComplex.xls is the prediction results of CPL algorithm based on RGFSN. (XLS 622 kb)

Genes (13): CCL8, DOK1, GADD45G, GPM6A, HSPA5, HUNK, LIPE, PTF1A, RBL2, SWAP70, USO1, VIL1, WAS
Column: 12859_2017_1969_MOESM2_ESM.xls-Sheet1-Unnamed_124
Caption: Table 3. The precision, recall and F-measure of CPL algorithm based on RGFSN are 0.3**2**  PredictedComplex.xls is the prediction results of CPL algorithm based on RGFSN. (XLS 622 kb)

Genes (12): AP3M1, BEND5, CHRDL2, CRKL, GRM4, IMMT, MAPKAPK2, RXFP2, TNRC6B, TPX2, USP20, VAMP3
Column: 12859_2017_1969_MOESM2_ESM.xls-Sheet1-Unnamed_125
Caption: Table 3. The precision, recall and F-measure of CPL algorithm based on RGFSN are 0.3**2**  PredictedComplex.xls is the prediction results of CPL algorithm based on RGFSN. (XLS 622 kb)

Genes (12): ETV4, FZD3, GABPA, HSPB3, IL34, NADSYN1, PDCL2, PLIN1, SERPINB6, TLE3, TPPP, WDR44
Column: 12859_2017_1969_MOESM2_ESM.xls-Sheet1-Unnamed_126
Caption: Table 3. The precision, recall and F-measure of CPL algorithm based on RGFSN are 0.3**2**  PredictedComplex.xls is the prediction results of CPL algorithm based on RGFSN. (XLS 622 kb)

Genes (11): ATF1, CENPO, DOK4, IL6R, MPDU1, NCK1, RBL1, SIGLEC7, SLIT2, THEM4, VPS26B
Column: 12859_2017_1969_MOESM2_ESM.xls-Sheet1-Unnamed_127
Caption: Table 3. The precision, recall and F-measure of CPL algorithm based on RGFSN are 0.3**2**  PredictedComplex.xls is the prediction results of CPL algorithm based on RGFSN. (XLS 622 kb)

Genes (12): ARL6, CCNB1IP1, DDB2, ELAVL3, IFFO1, KRTAP3-2, LCK, NR2C2, PLEKHO1, PRPS1, SMARCE1, ZNG1B
Column: 12859_2017_1969_MOESM2_ESM.xls-Sheet1-Unnamed_128
Caption: Table 3. The precision, recall and F-measure of CPL algorithm based on RGFSN are 0.3**2**  PredictedComplex.xls is the prediction results of CPL algorithm based on RGFSN. (XLS 622 kb)

Genes (12): CDK5, CHMP2A, CTSC, EIF5A2, ETV6, KCNV1, KPNA5, PFDN5, PTK2, SENP3, SERGEF, SMARCA1
Column: 12859_2017_1969_MOESM2_ESM.xls-Sheet1-Unnamed_129
Caption: Table 3. The precision, recall and F-measure of CPL algorithm based on RGFSN are 0.3**2**  PredictedComplex.xls is the prediction results of CPL algorithm based on RGFSN. (XLS 622 kb)

Genes (12): ALOX12, EPB41L3, EXOC1, GTF2H1, IL12RB1, NGFR, PPM1L, RBM24, SLC38A3, SMARCA4, SOD2, USP21
Column: 12859_2017_1969_MOESM2_ESM.xls-Sheet1-Unnamed_130
Caption: Table 3. The precision, recall and F-measure of CPL algorithm based on RGFSN are 0.3**2**  PredictedComplex.xls is the prediction results of CPL algorithm based on RGFSN. (XLS 622 kb)

Genes (11): EFCAB6, GLRB, LSP1, PDCD10, PPEF1, PRKCQ, RIN2, RIN3, SERP2, TXK, WNT5A
Column: 12859_2017_1969_MOESM2_ESM.xls-Sheet1-Unnamed_131
Caption: Table 3. The precision, recall and F-measure of CPL algorithm based on RGFSN are 0.3**2**  PredictedComplex.xls is the prediction results of CPL algorithm based on RGFSN. (XLS 622 kb)

Genes (12): ADAM12, ARPC3, BLM, C4BPB, DDR1, ITLN1, KPNA4, PFDN5, PPHLN1, PPP6C, THOC7, TUBA8
Column: 12859_2017_1969_MOESM2_ESM.xls-Sheet1-Unnamed_132
Caption: Table 3. The precision, recall and F-measure of CPL algorithm based on RGFSN are 0.3**2**  PredictedComplex.xls is the prediction results of CPL algorithm based on RGFSN. (XLS 622 kb)

Genes (12): ADAM12, BDP1, CARD11, EFCAB6, ERBIN, NAPA, PWP2, SEC23B, SEMA4B, SMARCB1, STRADA, TXN
Column: 12859_2017_1969_MOESM2_ESM.xls-Sheet1-Unnamed_133
Caption: Table 3. The precision, recall and F-measure of CPL algorithm based on RGFSN are 0.3**2**  PredictedComplex.xls is the prediction results of CPL algorithm based on RGFSN. (XLS 622 kb)

Genes (11): ADAM15, BRWD1, CMPK1, CNPY4, ETF1, ILF2, INHBC, P2RY1, POLA1, PSMG2, TXK
Column: 12859_2017_1969_MOESM2_ESM.xls-Sheet1-Unnamed_134
Caption: Table 3. The precision, recall and F-measure of CPL algorithm based on RGFSN are 0.3**2**  PredictedComplex.xls is the prediction results of CPL algorithm based on RGFSN. (XLS 622 kb)

Genes (12): DOK3, IRAK3, MAPK13, MIF, PLA2G7, POLR3C, PRF1, PRKRA, PSPC1, PYDC2, RBM39, TF
Column: 12859_2017_1969_MOESM2_ESM.xls-Sheet1-Unnamed_135
Caption: Table 3. The precision, recall and F-measure of CPL algorithm based on RGFSN are 0.3**2**  PredictedComplex.xls is the prediction results of CPL algorithm based on RGFSN. (XLS 622 kb)

Genes (12): BMERB1, CAND2, GCKR, GLIS2, GNG10, IFFO1, ING3, MYCBP2, PPIL4, PWP2, SLC35E1, SSR4
Column: 12859_2017_1969_MOESM2_ESM.xls-Sheet1-Unnamed_136
Caption: Table 3. The precision, recall and F-measure of CPL algorithm based on RGFSN are 0.3**2**  PredictedComplex.xls is the prediction results of CPL algorithm based on RGFSN. (XLS 622 kb)

Genes (12): ABI2, APBB2, ATP6V1E1, B3GNT4, CAND2, GCKR, NUP160, SERPINB4, SIRT3, SRRT, TUFM, ZNF598
Column: 12859_2017_1969_MOESM2_ESM.xls-Sheet1-Unnamed_137
Caption: Table 3. The precision, recall and F-measure of CPL algorithm based on RGFSN are 0.3**2**  PredictedComplex.xls is the prediction results of CPL algorithm based on RGFSN. (XLS 622 kb)

Genes (11): ADAM19, CTNND1, FGD6, MDC1, MTCH1, POLE2, PPP1R2C, PTP4A2, SOD2, TRIM17, TXK
Column: 12859_2017_1969_MOESM2_ESM.xls-Sheet1-Unnamed_138
Caption: Table 3. The precision, recall and F-measure of CPL algorithm based on RGFSN are 0.3**2**  PredictedComplex.xls is the prediction results of CPL algorithm based on RGFSN. (XLS 622 kb)

Genes (11): CMTM8, EEF1D, EIF3G, ENTPD6, GJB2, INPP4A, PPP2CA, PTH2, SCAPER, TFDP1, ZNF557
Column: 12859_2017_1969_MOESM2_ESM.xls-Sheet1-Unnamed_139
Caption: Table 3. The precision, recall and F-measure of CPL algorithm based on RGFSN are 0.3**2**  PredictedComplex.xls is the prediction results of CPL algorithm based on RGFSN. (XLS 622 kb)

Genes (11): ANKRD44, COL6A1, CYTH1, KIT, NRGN, P2RY1, PHACTR1, PPIL3, RAB38, REV3L, SFN
Column: 12859_2017_1969_MOESM2_ESM.xls-Sheet1-Unnamed_140
Caption: Table 3. The precision, recall and F-measure of CPL algorithm based on RGFSN are 0.3**2**  PredictedComplex.xls is the prediction results of CPL algorithm based on RGFSN. (XLS 622 kb)

Genes (11): ADAM15, ANGPTL1, C2, CALD1, CYB561D2, EDEM2, HBZ, NCBP1, NGFR, OTUD7B, VAC14
Column: 12859_2017_1969_MOESM2_ESM.xls-Sheet1-Unnamed_141
Caption: Table 3. The precision, recall and F-measure of CPL algorithm based on RGFSN are 0.3**2**  PredictedComplex.xls is the prediction results of CPL algorithm based on RGFSN. (XLS 622 kb)

Genes (11): FEM1B, FOXE1, KCNE4, NPM3, OCLN, PPP6C, PRNP, PTH2, RAB8B, STAT6, TFDP1
Column: 12859_2017_1969_MOESM2_ESM.xls-Sheet1-Unnamed_142
Caption: Table 3. The precision, recall and F-measure of CPL algorithm based on RGFSN are 0.3**2**  PredictedComplex.xls is the prediction results of CPL algorithm based on RGFSN. (XLS 622 kb)

Genes (11): ARAP1, C7, CHD9, DAZ3, EEF1A1, LMO2, NFYA, RPL7A, SEC11A, TRIM11, TSHR
Column: 12859_2017_1969_MOESM2_ESM.xls-Sheet1-Unnamed_143
Caption: Table 3. The precision, recall and F-measure of CPL algorithm based on RGFSN are 0.3**2**  PredictedComplex.xls is the prediction results of CPL algorithm based on RGFSN. (XLS 622 kb)

Genes (11): CRYBA4, DYRK2, FOXA1, GCH1, IL4, KIT, RGL4, SF3B1, TRIT1, UCN, ZNF274
Column: 12859_2017_1969_MOESM2_ESM.xls-Sheet1-Unnamed_144
Caption: Table 3. The precision, recall and F-measure of CPL algorithm based on RGFSN are 0.3**2**  PredictedComplex.xls is the prediction results of CPL algorithm based on RGFSN. (XLS 622 kb)

Genes (11): EDEM2, FHOD1, IGFBP5, IMMT, MET, PHIP, RASGEF1C, SMG6, SORBS3, UBE2D1, ZFP64
Column: 12859_2017_1969_MOESM2_ESM.xls-Sheet1-Unnamed_145
Caption: Table 3. The precision, recall and F-measure of CPL algorithm based on RGFSN are 0.3**2**  PredictedComplex.xls is the prediction results of CPL algorithm based on RGFSN. (XLS 622 kb)

Genes (10): ARR3, ETV7, GLRX2, HERPUD1, LMNA, NIN, NR4A1, STAT6, THAP4, TTN
Column: 12859_2017_1969_MOESM2_ESM.xls-Sheet1-Unnamed_146
Caption: Table 3. The precision, recall and F-measure of CPL algorithm based on RGFSN are 0.3**2**  PredictedComplex.xls is the prediction results of CPL algorithm based on RGFSN. (XLS 622 kb)

Genes (10): C6, CALD1, CSNK2B, GP9, IGF1R, LPP, MYO1F, PTPN9, TENT5D, TRIP10
Column: 12859_2017_1969_MOESM2_ESM.xls-Sheet1-Unnamed_147
Caption: Table 3. The precision, recall and F-measure of CPL algorithm based on RGFSN are 0.3**2**  PredictedComplex.xls is the prediction results of CPL algorithm based on RGFSN. (XLS 622 kb)

Genes (10): CCL21, CTNND1, DOCK9, EIF4EBP3, EXOC1, MAPK10, NPY2R, PHACTR3, TEAD1, WDR18
Column: 12859_2017_1969_MOESM2_ESM.xls-Sheet1-Unnamed_148
Caption: Table 3. The precision, recall and F-measure of CPL algorithm based on RGFSN are 0.3**2**  PredictedComplex.xls is the prediction results of CPL algorithm based on RGFSN. (XLS 622 kb)

Genes (10): CDH2, CSF1, EBNA1BP2, FOXL2, GPM6A, ICMT, LPP, NR4A1, PTK2B, SGTA
Column: 12859_2017_1969_MOESM2_ESM.xls-Sheet1-Unnamed_149
Caption: Table 3. The precision, recall and F-measure of CPL algorithm based on RGFSN are 0.3**2**  PredictedComplex.xls is the prediction results of CPL algorithm based on RGFSN. (XLS 622 kb)

Genes (10): BDP1, BRSK1, CDKN1C, DAB2, GTF2A1L, MPDU1, PRSS2, TP73, TRHDE, TSR2
Column: 12859_2017_1969_MOESM2_ESM.xls-Sheet1-Unnamed_150
Caption: Table 3. The precision, recall and F-measure of CPL algorithm based on RGFSN are 0.3**2**  PredictedComplex.xls is the prediction results of CPL algorithm based on RGFSN. (XLS 622 kb)

Genes (10): ARR3, BIRC5, BPGM, CKAP5, CYB561D2, DNAJB1, GSTM4, MID2, PTH2, SOS1
Column: 12859_2017_1969_MOESM2_ESM.xls-Sheet1-Unnamed_151
Caption: Table 3. The precision, recall and F-measure of CPL algorithm based on RGFSN are 0.3**2**  PredictedComplex.xls is the prediction results of CPL algorithm based on RGFSN. (XLS 622 kb)

Genes (10): ANK3, APBA3, DNAJB4, GTF2A1L, HYI, MYPOP, PRPH2, SOS2, STAT6, STAU2
Column: 12859_2017_1969_MOESM2_ESM.xls-Sheet1-Unnamed_152
Caption: Table 3. The precision, recall and F-measure of CPL algorithm based on RGFSN are 0.3**2**  PredictedComplex.xls is the prediction results of CPL algorithm based on RGFSN. (XLS 622 kb)

Genes (10): AVIL, CDKN2D, CSTF1, GATAD2B, MNAT1, RALGDS, S100Z, SF3B1, STAU1, UBOX5
Column: 12859_2017_1969_MOESM2_ESM.xls-Sheet1-Unnamed_153
Caption: Table 3. The precision, recall and F-measure of CPL algorithm based on RGFSN are 0.3**2**  PredictedComplex.xls is the prediction results of CPL algorithm based on RGFSN. (XLS 622 kb)

Genes (10): DNAJC7, ETV1, LMBR1L, MORC4, MYPOP, PHPT1, PSMD11, SH2B2, SPHKAP, TPBG
Column: 12859_2017_1969_MOESM2_ESM.xls-Sheet1-Unnamed_154
Caption: Table 3. The precision, recall and F-measure of CPL algorithm based on RGFSN are 0.3**2**  PredictedComplex.xls is the prediction results of CPL algorithm based on RGFSN. (XLS 622 kb)

Genes (10): ABCD4, ATF6, CCL13, CDH18, CENPA, FABP5, GIN1, GLP2R, GPR37, INPP5D
Column: 12859_2017_1969_MOESM2_ESM.xls-Sheet1-Unnamed_155
Caption: Table 3. The precision, recall and F-measure of CPL algorithm based on RGFSN are 0.3**2**  PredictedComplex.xls is the prediction results of CPL algorithm based on RGFSN. (XLS 622 kb)

Genes (10): CCL25, CDKN1C, CPNE3, DDX19B, FBXO21, MYCBPAP, PCSK6, PKNOX1, PTGES3, TBC1D7
Column: 12859_2017_1969_MOESM2_ESM.xls-Sheet1-Unnamed_156
Caption: Table 3. The precision, recall and F-measure of CPL algorithm based on RGFSN are 0.3**2**  PredictedComplex.xls is the prediction results of CPL algorithm based on RGFSN. (XLS 622 kb)

Genes (10): ARR3, CD28, GALNT10, HMGCL, HSF2BP, MPHOSPH6, NRG3, P2RX4, SRFBP1, WDR1
Column: 12859_2017_1969_MOESM2_ESM.xls-Sheet1-Unnamed_157
Caption: Table 3. The precision, recall and F-measure of CPL algorithm based on RGFSN are 0.3**2**  PredictedComplex.xls is the prediction results of CPL algorithm based on RGFSN. (XLS 622 kb)

Genes (10): APBB1, CHAC1, CLTB, DDX54, DNAJB9, MORC4, PIK3R2, TOM1L1, TRIP10, TUBA3C
Column: 12859_2017_1969_MOESM2_ESM.xls-Sheet1-Unnamed_158
Caption: Table 3. The precision, recall and F-measure of CPL algorithm based on RGFSN are 0.3**2**  PredictedComplex.xls is the prediction results of CPL algorithm based on RGFSN. (XLS 622 kb)

Genes (10): ACTL6B, ATF3, FABP5, GPM6A, IL18R1, KIF20A, MAPK15, PRRX1, SHMT2, TMSB10
Column: 12859_2017_1969_MOESM2_ESM.xls-Sheet1-Unnamed_159
Caption: Table 3. The precision, recall and F-measure of CPL algorithm based on RGFSN are 0.3**2**  PredictedComplex.xls is the prediction results of CPL algorithm based on RGFSN. (XLS 622 kb)

Genes (10): ARAF, ASB9, CAPZA3, CYTIP, DGKD, FLT1, HP, OTUB1, PKD1, TRHDE
Column: 12859_2017_1969_MOESM2_ESM.xls-Sheet1-Unnamed_160
Caption: Table 3. The precision, recall and F-measure of CPL algorithm based on RGFSN are 0.3**2**  PredictedComplex.xls is the prediction results of CPL algorithm based on RGFSN. (XLS 622 kb)

Genes (10): CNN1, CRABP2, DGKQ, DPH3, DSG3, DUOX1, MIB1, MRPL19, SFTPA2, SLC12A1
Column: 12859_2017_1969_MOESM2_ESM.xls-Sheet1-Unnamed_161
Caption: Table 3. The precision, recall and F-measure of CPL algorithm based on RGFSN are 0.3**2**  PredictedComplex.xls is the prediction results of CPL algorithm based on RGFSN. (XLS 622 kb)

Genes (10): ANKRD2, CABIN1, HAAO, HCK, LZTR1, NDUFAF1, P2RX2, PODXL2, RANBP9, TCEA2
Column: 12859_2017_1969_MOESM2_ESM.xls-Sheet1-Unnamed_162
Caption: Table 3. The precision, recall and F-measure of CPL algorithm based on RGFSN are 0.3**2**  PredictedComplex.xls is the prediction results of CPL algorithm based on RGFSN. (XLS 622 kb)

Genes (10): APIP, AXL, ITPRIP, NLGN1, PNP, SPRY4, SYT13, TCEA2, TNNT1, TRIP10
Column: 12859_2017_1969_MOESM2_ESM.xls-Sheet1-Unnamed_163
Caption: Table 3. The precision, recall and F-measure of CPL algorithm based on RGFSN are 0.3**2**  PredictedComplex.xls is the prediction results of CPL algorithm based on RGFSN. (XLS 622 kb)

Genes (9): ABL1, ALAS2, ELAVL1, KDM1A, LSAMP, PDHX, PHF10, POU4F2, THBS3
Column: 12859_2017_1969_MOESM2_ESM.xls-Sheet1-Unnamed_164
Caption: Table 3. The precision, recall and F-measure of CPL algorithm based on RGFSN are 0.3**2**  PredictedComplex.xls is the prediction results of CPL algorithm based on RGFSN. (XLS 622 kb)

Genes (9): ETV4, FBXW11, KIF23, NEU1, PRPF18, SMC2, SNTB2, SPINT2, TBC1D17
Column: 12859_2017_1969_MOESM2_ESM.xls-Sheet1-Unnamed_165
Caption: Table 3. The precision, recall and F-measure of CPL algorithm based on RGFSN are 0.3**2**  PredictedComplex.xls is the prediction results of CPL algorithm based on RGFSN. (XLS 622 kb)

Genes (9): CDKN2C, CELA1, CLIP2, COL4A2, COL5A2, IFNGR2, MTMR4, PCP4, PTGES3
Column: 12859_2017_1969_MOESM2_ESM.xls-Sheet1-Unnamed_166
Caption: Table 3. The precision, recall and F-measure of CPL algorithm based on RGFSN are 0.3**2**  PredictedComplex.xls is the prediction results of CPL algorithm based on RGFSN. (XLS 622 kb)

Genes (9): E2F1, GJB2, KLK10, MT1G, OC90, PGRMC1, RAX, TCP1, TFB1M
Column: 12859_2017_1969_MOESM2_ESM.xls-Sheet1-Unnamed_167
Caption: Table 3. The precision, recall and F-measure of CPL algorithm based on RGFSN are 0.3**2**  PredictedComplex.xls is the prediction results of CPL algorithm based on RGFSN. (XLS 622 kb)

Genes (9): ATG7, CAT, KIR2DL2, MGST3, MLLT3, NAT9, NCDN, NOS1AP, PTGES2
Column: 12859_2017_1969_MOESM2_ESM.xls-Sheet1-Unnamed_168
Caption: Table 3. The precision, recall and F-measure of CPL algorithm based on RGFSN are 0.3**2**  PredictedComplex.xls is the prediction results of CPL algorithm based on RGFSN. (XLS 622 kb)

Genes (9): ALX4, CD28, E2F5, GCG, HCK, LRP1, SIGLEC10, SMARCA2, SMARCD1
Column: 12859_2017_1969_MOESM2_ESM.xls-Sheet1-Unnamed_169
Caption: Table 3. The precision, recall and F-measure of CPL algorithm based on RGFSN are 0.3**2**  PredictedComplex.xls is the prediction results of CPL algorithm based on RGFSN. (XLS 622 kb)

Genes (9): CDK16, CLSTN3, IFIT2, IL1B, PNO1, SHMT1, SRPRB, TNFRSF12A, TOM1L2
Column: 12859_2017_1969_MOESM2_ESM.xls-Sheet1-Unnamed_170
Caption: Table 3. The precision, recall and F-measure of CPL algorithm based on RGFSN are 0.3**2**  PredictedComplex.xls is the prediction results of CPL algorithm based on RGFSN. (XLS 622 kb)

Genes (9): ANXA1, CDC14B, MAPK15, NXPH1, PIGR, PITPNC1, RPS6KA1, SNRPB2, TXNL4B
Column: 12859_2017_1969_MOESM2_ESM.xls-Sheet1-Unnamed_171
Caption: Table 3. The precision, recall and F-measure of CPL algorithm based on RGFSN are 0.3**2**  PredictedComplex.xls is the prediction results of CPL algorithm based on RGFSN. (XLS 622 kb)

Genes (9): DGKQ, HINT1, MPP2, MT2A, NEK11, RGS16, TFE3, TFPI2, TOM1L1
Column: 12859_2017_1969_MOESM2_ESM.xls-Sheet1-Unnamed_172
Caption: Table 3. The precision, recall and F-measure of CPL algorithm based on RGFSN are 0.3**2**  PredictedComplex.xls is the prediction results of CPL algorithm based on RGFSN. (XLS 622 kb)

Genes (9): CCL15, DGKZ, IL9, NOSTRIN, NUPR1, PMS1, TMEM67, TMF1, ZNF91
Column: 12859_2017_1969_MOESM2_ESM.xls-Sheet1-Unnamed_173
Caption: Table 3. The precision, recall and F-measure of CPL algorithm based on RGFSN are 0.3**2**  PredictedComplex.xls is the prediction results of CPL algorithm based on RGFSN. (XLS 622 kb)

Genes (9): ADIPOR1, GORAB, KCNRG, NPR2, PAICS, SCAMP2, SLC18A2, SLC1A5, ZFAND2B
Column: 12859_2017_1969_MOESM2_ESM.xls-Sheet1-Unnamed_174
Caption: Table 3. The precision, recall and F-measure of CPL algorithm based on RGFSN are 0.3**2**  PredictedComplex.xls is the prediction results of CPL algorithm based on RGFSN. (XLS 622 kb)

Genes (9): BEND7, CCHCR1, ETF1, GJB1, MPHOSPH8, MPO, NRK, SOX9, TIFA
Column: 12859_2017_1969_MOESM2_ESM.xls-Sheet1-Unnamed_175
Caption: Table 3. The precision, recall and F-measure of CPL algorithm based on RGFSN are 0.3**2**  PredictedComplex.xls is the prediction results of CPL algorithm based on RGFSN. (XLS 622 kb)

Genes (9): CLEC11A, CPSF4, DYNLT1, EPOR, FTH1, MTA1, SOD3, SPRY1, SRP14
Column: 12859_2017_1969_MOESM2_ESM.xls-Sheet1-Unnamed_176
Caption: Table 3. The precision, recall and F-measure of CPL algorithm based on RGFSN are 0.3**2**  PredictedComplex.xls is the prediction results of CPL algorithm based on RGFSN. (XLS 622 kb)

Genes (9): DDO, MEIS3, PDE4D, POLR3D, RAET1E, RNASEL, RSBN1, TSHR, UBXN6
Column: 12859_2017_1969_MOESM2_ESM.xls-Sheet1-Unnamed_177
Caption: Table 3. The precision, recall and F-measure of CPL algorithm based on RGFSN are 0.3**2**  PredictedComplex.xls is the prediction results of CPL algorithm based on RGFSN. (XLS 622 kb)

Genes (9): ANXA2, CASP9, CDKL2, CRK, DAOA, GALNT2, PLXNA2, PPM1D, SAMD8
Column: 12859_2017_1969_MOESM2_ESM.xls-Sheet1-Unnamed_178
Caption: Table 3. The precision, recall and F-measure of CPL algorithm based on RGFSN are 0.3**2**  PredictedComplex.xls is the prediction results of CPL algorithm based on RGFSN. (XLS 622 kb)

Genes (9): CNDP2, DNM2, LRP1, MAD2L1BP, RPS15A, SH2D3A, SPINT2, TCP10L, TP53RK
Column: 12859_2017_1969_MOESM2_ESM.xls-Sheet1-Unnamed_179
Caption: Table 3. The precision, recall and F-measure of CPL algorithm based on RGFSN are 0.3**2**  PredictedComplex.xls is the prediction results of CPL algorithm based on RGFSN. (XLS 622 kb)

Genes (9): ANKRD44, GRIK3, HIF1A, PRDX6, RPS6KA1, SH3BP2, TPM3, TRO, VPS11
Column: 12859_2017_1969_MOESM2_ESM.xls-Sheet1-Unnamed_180
Caption: Table 3. The precision, recall and F-measure of CPL algorithm based on RGFSN are 0.3**2**  PredictedComplex.xls is the prediction results of CPL algorithm based on RGFSN. (XLS 622 kb)

Genes (8): CA8, LRP10, METTL1, PRLR, PRSS8, RGL4, RPS6KA6, RTN4IP1
Column: 12859_2017_1969_MOESM2_ESM.xls-Sheet1-Unnamed_181
Caption: Table 3. The precision, recall and F-measure of CPL algorithm based on RGFSN are 0.3**2**  PredictedComplex.xls is the prediction results of CPL algorithm based on RGFSN. (XLS 622 kb)

Genes (8): ACADM, HNRNPF, IQGAP2, MNDA, NRAS, NTS, SPRR2A, UBE2M
Column: 12859_2017_1969_MOESM2_ESM.xls-Sheet1-Unnamed_182
Caption: Table 3. The precision, recall and F-measure of CPL algorithm based on RGFSN are 0.3**2**  PredictedComplex.xls is the prediction results of CPL algorithm based on RGFSN. (XLS 622 kb)

Genes (8): CXCL11, EIF3F, IFT80, IPO5, MAPK15, PRSS2, TFAP2A, TUBA8
Column: 12859_2017_1969_MOESM2_ESM.xls-Sheet1-Unnamed_183
Caption: Table 3. The precision, recall and F-measure of CPL algorithm based on RGFSN are 0.3**2**  PredictedComplex.xls is the prediction results of CPL algorithm based on RGFSN. (XLS 622 kb)

Genes (8): ARAF, CMTM8, DDB1, DMC1, HOXA9, SAFB, TFAP2C, VIPR1
Column: 12859_2017_1969_MOESM2_ESM.xls-Sheet1-Unnamed_184
Caption: Table 3. The precision, recall and F-measure of CPL algorithm based on RGFSN are 0.3**2**  PredictedComplex.xls is the prediction results of CPL algorithm based on RGFSN. (XLS 622 kb)

Genes (8): CNOT7, CTSF, KIR3DL2, KRI1, MYCBPAP, NPHS1, PRPF8, STXBP1
Column: 12859_2017_1969_MOESM2_ESM.xls-Sheet1-Unnamed_185
Caption: Table 3. The precision, recall and F-measure of CPL algorithm based on RGFSN are 0.3**2**  PredictedComplex.xls is the prediction results of CPL algorithm based on RGFSN. (XLS 622 kb)

Genes (8): ANKRD6, FCN1, FOXE1, INPP1, MAPK8IP3, SIGLEC11, SMARCA4, ZNF423
Column: 12859_2017_1969_MOESM2_ESM.xls-Sheet1-Unnamed_186
Caption: Table 3. The precision, recall and F-measure of CPL algorithm based on RGFSN are 0.3**2**  PredictedComplex.xls is the prediction results of CPL algorithm based on RGFSN. (XLS 622 kb)

Paper: PMC5751769 (part 9 of 10)
